Source: Rummagene, which extracts columns of genes from supplementary tables. Genes are given as human symbols even where the study used another organism, and not in the table's order.

Genes (19): RPS16 PSMD1 RPS21 RPS27 RPS24 RPS26 RPS17 RPS19 RPS29 RPS18 HTR1E RPS28 RPS20 RPS5 RPS23 RPS15 RPS25 RPS13 FAU
Column: fpsyt-12-747054.nxml--Unnamed_0
Caption: Table 1 summarizes the characteristics of the studies included in this review and **Table 2**  Summary of extracted data by source for this reviewS1S2S3S4S5S6S7S8S9S10S11S12S13S14S15S16S17S18S19S20S21S22S23S24S25S26S27S28S29S30S31S32S33S34S35S36S37

Paper: PMC8545819
